Paper: PMC11337591 (part 2 of 2)
Source: Rummagene, which extracts columns of genes from supplementary tables. Genes are given as human symbols even where the study used another organism, and not in the table's order.

Column: 13062_2024_520_MOESM1_ESM.xlsx-Supplementary_Table_6-Unnamed_4
Genes (966): AAGAB, AAK1, ABHD18, ABHD5, ABL2, ACACA, ACADSB, ACAT1, ACAT2, ACBD7, ACOT9, ACSL1, ACTR2, ADAM17, ADAT1, ADAT2, ADGRA3, ADK, ADNP2, ADTRP, AFDN, AFF4, AGAP4, AGAP6, AGAP9, AGK, AGO3, AGO4, AHCYL1, AHCYL2, AHNAK, AK4, AKAP10, AKAP12, AKAP13, ALDH1A3, ALDH7A1, ALS2, AMER1, AMOTL1, AMTN, ANAPC1, ANKRA2, ANKRD13A, ANKRD18A, ANKRD18B, ANKRD27, ANKRD36B, ANKRD36C, ANKRD44, ANKRD46, ANKRD6, ANXA2, ANXA3, AP3M2, APBA1, ARFGEF2, ARG2, ARHGAP11B, ARHGAP31, ARHGEF12, ARHGEF3, ARID5B, ARL6IP1, ARMCX5, ARRDC4, ASCC1, ATAD2B, ATE1, ATF6, ATG14, ATG4A, ATL1, ATMIN, ATP5PO, ATP6V1A, ATP6V1D, ATP6V1E1, ATP7B, ATP9A, ATXN1, ATXN1L, AVL9, B3GALT5, BARD1, BAZ1A, BBS2, BBS4, BCAS1, BCL2, BDH2, BIVM, BMAL1, BTAF1, BTBD7, BUB1B, C10orf88, C3orf38, CA13, CAB39L, CACNA1D, CAMK2D, CAPN2, CAPN3, CAPRIN2, CARD6, CARF, CARMIL1, CBL, CCDC93, CCNA1, CCNB1, CCNB1IP1, CCNJ, CCNT1, CCSAP, CCT4, CCT5, CCT6A, CCT8, CCZ1, CD101, CD46, CD59, CDC16, CDC23, CDC40, CDC6, CDH11, CDH18, CDKL5, CELF1, CEP44, CEP85L, CFAP44, CFAP61, CHD1L, CLASP1, CLASP2, CLIP4, CLMN, CMTM4, CNN3, CNOT6, CNOT6L, CNTF, COG2, COG5, COMMD3, COPA, COPB2, COPG2, CPVL, CREBL2, CRK, CRKL, CROT, CRY1, CSNK1G1, CSTF1, CTH, CTSK, CWC15, CXorf38, CYLD, CYP26A1, CYP51A1, CYRIA, CYRIB, DAPK1, DCAF1, DCAF16, DCAF6, DCBLD1, DCP1A, DCUN1D2, DDI2, DDX20, DDX6, DENND11, DENND2C, DENND5A, DENND6A, DESI2, DHFR, DHX8, DIP2B, DIS3L, DLG3, DNA2, DNAAF10, DNAAF9, DNAH17, DNAJC16, DNAJC9, DNAL1, DNM3, DOCK2, DOCK3, DOCK4, DOCK5, DOCK9, DPH5, DRP2, DSN1, DSTYK, DYNC1H1, DYRK3, E2F5, E2F6, EAF1, ECD, ECPAS, EDEM1, EEF1A1, EFHC1, EFNB2, EGR1, EHF, EIF2A, EIF2AK4, EIF2B3, EIF4A2, EIF4E3, ELL3, EML5, ENTPD7, EPB41L5, EPG5, EPHA4, EPM2AIP1, ESR1, ESYT2, ETS1, ETV3, EXOC2, EXOC4, EXOC6B, EXOSC9, EYA3, F2RL1, FAABTP, FADS1, FAM107B, FAM133B, FAM13B, FAM156B, FAM221A, FANCD2, FARP2, FBXO28, FBXO33, FBXO34, FBXO36, FBXO43, FBXO8, FBXW7, FCF1, FDXACB1, FEM1B, FEM1C, FGD4, FKBP14, FOCAD, FOXJ3, FOXN3, FRS2, FUT8, FZD4, G3BP2, GAB3, GABPB2, GALK2, GART, GBE1, GCC1, GCH1, GCNT2, GDI2, GDPD1, GEMIN5, GET1, GFM2, GLCE, GLIS3, GLO1, GLUD1, GLUD2, GNL3, GNPAT, GPALPP1, GPATCH1, GPATCH11, GPATCH2, GPATCH2L, GPD2, GPN1, GPR107, GPR135, GRK3, GTF2B, GTF2H1, GUCY1B1, GZF1, HACD2, HACL1, HAPSTR1, HBP1, HEATR5B, HECTD4, HECW2, HEG1, HELB, HENMT1, HERC1, HERC3, HERC6, HIBADH, HIPK3, HJURP, HMBOX1, HMG20A, HMGCR, HPS5, HSD17B11, HSD17B7, HSPA8, HSPBAP1, HYLS1, IDH1, IDI1, IDO1, IL17RD, ING3, INIP, INSIG1, INSIG2, INTS12, INTS4, INTS6L, INTS7, INTU, INVS, IPO5, IQCH, IRAK4, ITGB3, JADE3, JHY, KANK1, KBTBD11, KCND3, KCTD7, KCTD9, KDM3A, KDM4C, KDM5A, KDM5B, KDM6A, KDM7A, KHDC4, KIAA0232, KIF13A, KIF1B, KIF27, KIF3B, KIF4A, KLF12, KLF6, KLF7, KLF8, KLHL12, KLHL13, KLHL14, KLHL20, KLHL27, KNSTRN, KPNA1, KPNA5, KPNB1, KRABD2, KRT27, LAMA2, LIPA, LIPG, LMBR1, LONP2, LONRF1, LONRF2, LPIN2, LRIG2, LRIG3, LRRC1, LRRC17, LRRC8B, LSG1, LSM11, LUZP1, MACROD2, MAGT1, MAK16, MAP3K1, MAP3K4, MAP3K9, MAPK1, MAPK14, MAPK8, MARF1, MARK1, MASTL, MATCAP2, MATR3, MBOAT1, MBP, MCM6, MCM9, MCMBP, MCTS2, MCU, MDH1, MDM4, MDN1, MED1, MEGF9, MFAP3, MFSD8, MGAT5, MICAL2, MID2, MIS12, MITF, MMP10, MMP7, MORC4, MOXD1, MPZL3, MR1, MRFAP1L1, MRPL15, MRPL3, MRPL35, MRPL48, MRS2, MTF1, MTMR12, MTMR4, MTNAP1, MTO1, MTOR, MXI1, MYLK, MYLK4, MYRFL, NADK2, NANP, NAPB, NBAS, NBPF10, NBPF11, NBPF15, NBPF20, NBPF26, NBPF3, NBPF9, NBR1, NCALD, NCBP1, NCOA1, NCOA3, NCOA4, NDUFAF7, NDUFS1, NECAP1, NEIL3, NEK9, NEMP1, NEU3, NFAT5, NFKBIZ, NFYA, NHLRC3, NIP7, NIPSNAP2, NIT2, NNT, NOC3L, NOM1, NPFFR2, NR6A1, NRIP3, NSMAF, NSMCE4A, NT5C2, NT5DC3, NUDT13, NUP155, NUP160, NUP205, NUP43, NUP58, NUP62CL, NUP88, OAT, OGA, OPHN1, ORC6, OSER1, OTULIN, OVGP1, OXSR1, PAFAH1B2, PAICS, PAK3, PALB2, PALM2AKAP2, PAN3, PAQR3, PARN, PARP9, PATJ, PAXIP1, PCDHA4, PCID2, PCNX1, PCNX4, PDE4DIP, PDE7A, PDE8A, PDSS1, PEAK1, PEX1, PGBD4, PHKA1, PHKA2, PHKB, PHLPP2, PIGB, PIGN, PIK3C3, PIK3R3, PKD2, PKIA, PLEKHB2, PLEKHG1, PLEKHM3, PMPCB, PMS2, PNMA2, PNPLA8, POFUT3, POLH, POLK, POLQ, POLR1B, POLR2B, POLR3A, POLR3B, PPARGC1B, PPP1R12B, PPP1R15B, PPP1R21, PPP1R3B, PPP1R42, PPP1R8, PPP2CA, PPP2R1B, PPP3R1, PPP4R1, PPTC7, PRC1, PRDM15, PRDX3, PRICKLE2, PRIM1, PRKAB2, PRKAG2, PRKAR2A, PRKAR2B, PRKCA, PRKCE, PRPS1, PRPS2, PRR14L, PSD3, PSMA4, PSMA5, PSMA6, PSMC1, PSMD1, PSMD10, PSMD5, PSME4, PTCD3, PTH2R, PTPDC1, PTPN14, PTPN3, PTPRR, PWP1, QRSL1, R3HCC1L, RAB29, RAB38, RAB3B, RABL3, RACGAP1, RAD51B, RAD54L2, RALGAPA2, RANBP17, RAP1GDS1, RARS1, RARS2, RASAL2, RBBP5, RBM41, RBM5, RBPJ, RBSN, RCAN1, RCBTB2, RELCH, REPS1, RFWD3, RFX7, RGS17, RHOBTB1, RIPK1, RIT1, RNF139, RNF144A, RNF144B, RNF146, RNF168, RNF169, RNF213, RNF24, RNF32, RPL14, RPL7L1, RPS6KA3, RPS6KC1, RPS7, RRAGC, RSKR, RSPRY1, RTF1, RTTN, RUFY3, RWDD2A, RYK, S100PBP, SAMD8, SARNP, SAT1, SATB1, SCML1, SCN2A, SCRN1, SDE2, SDHD, SEC22A, SEC22B, SELENOI, SELENOT, SENP8, SERAC1, SERINC1, SERINC5, SERPINA3, SERPINB5, SERPINB8, SESN1, SETBP1, SETSIP, SF3A3, SFRP1, SH3RF1, SIN3A, SINHCAF, SIPA1L2, SIRAL1, SLC16A1, SLC17A5, SLC22A23, SLC22A3, SLC25A12, SLC25A13, SLC25A27, SLC25A30, SLC30A6, SLC31A1, SLC35D1, SLC39A9, SLC60A2, SLC71A2, SLC7A2, SLC9A6, SLFN11, SLFN12, SLX4IP, SMAD4, SMARCC1, SMCR8, SMG1, SMU1, SMURF2, SNX25, SNX27, SOCS2, SORT1, SP1, SP140L, SPAG5, SPATA13, SPIN1, SPIN3, SPIRE1, SPTLC2, SQLE, SRGAP1, SRGAP2, SRGAP2C, SRP14, SRPK1, SRPK2, SRRD, SRSF3, SRSF7, SS18L2, ST8SIA5, STARD4, STK38L, STK4, STX12, STX17, STX2, SUDS3, SULT1C2, SYNRG, TAB3, TACC1, TAF11, TAF4B, TAF7, TANC1, TANC2, TARBP1, TASP1, TAX1BP1, TBC1D12, TBC1D8B, TBX19, TCAIM, TCP11L2, TDRD7, TDRKH, TENM1, TENT5A, TES, TET2, TEX10, TFDP2, TFRC, THADA, THAP12, THRB, TIAM1, TIMM21, TIMM23B, TIPARP, TLCD4-RWDD3, TLK2, TMC5, TMC7, TMCC1, TMCC3, TMED8, TMEM161B, TMEM169, TMEM178B, TMEM192, TMEM59, TMEM67, TMEM8B, TMLHE, TMSB4X, TMT1A, TNFRSF19, TNKS2, TNRC6A, TP53BP1, TRAK2, TRANK1, TRAPPC10, TRIAP1, TRIM13, TRIM22, TRIM31, TRIM37, TRIM38, TRIM6, TRIM66, TRIO, TRIP12, TRIP4, TRIT1, TSPAN3, TSPAN6, TSPYL5, TSTD2, TTC12, TTC21A, TTC27, TTC8, TTF2, TUB, TUBGCP5, TXNIP, TXNRD1, TXNRD3, UBA2, UBA3, UBA5, UBE2E1, UBE3C, UBQLN1, UBR2, UBR5, UBXN7, UHRF2, ULK4, UMPS, UNC13B, UQCRC2, USP14, USP32, USP33, USP54, UTP15, UTP18, UTP6, VAV3, VDAC3, VPS13D, VPS35, VPS8, WASHC2C, WDCP, WDR11, WDR27, WDR41, WDR47, WDR48, WDR75, WRN, WSB1, XDH, XIAP, XPO7, XPOT, XRCC5, XRN2, YEATS2, YOD1, YTHDF3, YWHAG, YWHAZ, ZBED6, ZBTB26, ZBTB34, ZBTB37, ZBTB40, ZBTB8A, ZC3H11A, ZC3H11B, ZDHHC13, ZDHHC23, ZFP91, ZFR, ZFYVE9, ZIK1, ZKSCAN1, ZKSCAN2, ZKSCAN3, ZKSCAN5, ZKSCAN8, ZMAT2, ZMYM5, ZNF121, ZNF134, ZNF138, ZNF189, ZNF2, ZNF202, ZNF229, ZNF230, ZNF236, ZNF25, ZNF304, ZNF320, ZNF324B, ZNF337, ZNF343, ZNF35, ZNF354A, ZNF354B, ZNF365, ZNF397, ZNF398, ZNF426, ZNF430, ZNF431, ZNF433, ZNF436, ZNF44, ZNF440, ZNF445, ZNF449, ZNF460, ZNF461, ZNF486, ZNF514, ZNF518A, ZNF525, ZNF528, ZNF543, ZNF549, ZNF550, ZNF561, ZNF562, ZNF563, ZNF565, ZNF578, ZNF587, ZNF597, ZNF619, ZNF623, ZNF649, ZNF652, ZNF664, ZNF669, ZNF697, ZNF699, ZNF7, ZNF700, ZNF704, ZNF721, ZNF724, ZNF75D, ZNF77, ZNF773, ZNF774, ZNF813, ZNF827, ZNF844, ZNFX1, ZRANB1, ZSCAN16, ZSCAN20, ZSCAN29, ZSCAN30, ZSCAN31, ZSCAN32, ZYG11A, ZYG11B

Column: 13062_2024_520_MOESM1_ESM.xlsx-Supplementary_Table_7-Supplementary_Table_7_Predicted_mRNAs_regulated_by_miR-107
Genes (318): ACTG1, ACVR1, ADAM10, ADAMTSL3, ADGRA2, ADGRB1, ADGRB3, ADGRL3, AFF2, AGFG1, AGO1, AGO4, AK2, ANK1, ANK3, ANO3, AP3M1, APBA1, APPL1, ARHGAP17, ARID4A, ARL8B, ARMC1, ARNT, ARPC5L, ATL2, ATP2B1, AXIN2, BACH2, BAZ2A, BCAT2, BCL11A, BCL2L2, BCLAF3, BDNF, BLMH, BSDC1, BTG2, BTRC, C1QL3, C6orf62, CAB39, CACNA1C, CACNA2D1, CAMK2G, CAMKK1, CAMKV, CAPZA2, CARM1, CAST, CCNJ, CDC37L1, CDK14, CDK17, CDK5R1, CDK6, CELF2, CELSR2, CFL1, CHRM1, CHST11, CLASRP, CNTNAP1, COPS2, CPEB3, CREB5, CRELD1, CSNK1G2, CTNND1, DCBLD2, DDHD2, DGKI, DICER1, DLG4, DLGAP4, DLL1, DSEL, DUSP15, DYNC1I1, EFNB1, EFNB2, EIF4B, EIF5, EN2, ENTREP3, EPHA7, ERLIN1, ESRRA, FAF2, FAM117B, FCHSD1, FGF2, FLOT2, FOSB, FOXJ2, FRK, FRMD4A, FURIN, FZD7, G3BP2, GABRG2, GALNT7, GGA3, GLUD1, GLUD2, GNAO1, GNPNAT1, GNS, GPATCH8, GPC6, GREB1L, GTPBP2, HACD2, HAPSTR1, HCFC1, HCLS1, HDGFL3, HERC2, HIC2, HLF, HMGA1, HOXC10, HOXD10, HSD11B2, HTR2A, HTR4, IGSF3, ITGA2, KIAA0232, KIF21A, KIF23, KIF3B, KIF5A, KLF4, KLHL18, KPNA1, KPNA3, KPNA4, KRT1, LARP1B, LARP4B, LATS2, LCOR, LRP1, LRP1B, LRRC1, LRRN3, MAF1, MAP3K7, MAPKBP1, MBNL1, MDGA1, MECP2, MEF2D, MROH7, MTMR4, MTSS1, MYB, MYCN, MYH9, N4BP1, NAA15, NAV1, NAV2, NDEL1, NECAP1, NEDD9, NEUROD1, NEXMIF, NF1, NFAT5, NFIA, NKTR, NMUR1, NOVA1, NR4A3, NRIP1, NRIP3, NRXN1, NSD2, NSG1, OGT, OSBPL6, OTUD4, OTX1, PACSIN1, PAK3, PALM2AKAP2, PARP16, PBX3, PCNX2, PDCD10, PDS5A, PDS5B, PHF19, PHF20, PHYHIPL, PI4KB, PIEZO1, PIK3R1, PITPNA, PLA2G4D, PLAG1, PNN, POLDIP2, PPME1, PPP2R5A, PPP3CA, PPP3R1, PPP6C, PPP6R2, PRKCE, PRMT8, PSMF1, PURB, QKI, RAB10, RAB11FIP2, RAB15, RAB1B, RAB35, RAI14, RAP2C, RASL12, RASSF5, RBBP6, RBM24, RDH10, RET, RGS4, RIMS3, RNF125, RNF31, RNF38, RPS6KA5, RSBN1, RSPO3, RUNX1T1, RYBP, SACS, SATB2, SCAF8, SEC24B, SEPTIN6, SF1, SH3BP5, SHPK, SIK2, SIPA1L2, SLC71A2, SLC8A2, SLITRK1, SLITRK3, SMARCE1, SNRK, SNX24, SOWAHC, SP4, SPATS2L, SPG21, SPRY3, SPTAN1, SRGAP1, ST8SIA3, ST8SIA4, STC1, STRIP1, STRN, STX3, SUFU, SUN2, SYNDIG1, SYNJ1, SYT6, TAB2, TAF5, TAOK3, TBL1XR1, TGFBR3, TGIF2, THY1, TJP1, TLE4, TMEM121B, TMEM25, TMEM35A, TNFRSF21, TPD52, TRAM1, TSC22D3, TSPAN5, TWF1, UBE2A, UBE2O, UBE2R2, UBR3, VAMP4, VCL, VOPP1, VSNL1, WASHC4, WNT3A, YWHAH, ZBTB10, ZBTB39, ZC3H12B, ZC3H7B, ZCCHC2, ZDHHC9, ZFPM2, ZHX1, ZHX3, ZIC4, ZMYM2, ZNF572, ZNF687, ZNRF2, ZYX

Column: 13062_2024_520_MOESM1_ESM.xlsx-Supplementary_Table_7-Unnamed_1
Genes (299): ABCF2, ABL2, ACTR2, ACVR2B, ADD2, ADORA3, AGO1, AGO2, AGO3, ALDH3B1, AMOT, ANKFY1, ARGLU1, ARIH1, ARNT, ASH1L, ATG12, ATG14, ATP13A3, ATXN1L, AXIN2, B3GNT2, BABAM1, BACE1, BAZ2A, BTLA, C21orf58, CAB39, CALU, CAPZA2, CAV1, CCDC83, CCNE1, CCNT1, CD180, CDADC1, CDC42, CDC42SE2, CDCA4, CDK1, CDK6, CDK8, CDV3, CHGA, CHRM1, CKMT1A, CLIP1, CLOCK, CNNM2, COPS7A, CPEB1, CPEB3, CREBRF, CRKL, CSNK1G2, CSNK1G3, CSNK2A1, CYP2C8, CYRIA, CYSLTR2, DAPK1, DECR1, DEPDC1B, DHX16, DHX33, DICER1, DMPK, DNAJA1, DNAJC10, DOCK11, DST, DUSP14, DYRK2, EFTUD2, EI24, EIF1AX, ELK4, EML4, EN2, ENPP2, ENTPD1, ERN1, FAM229B, FAM9C, FBXW7, FCF1, FGF2, FGFRL1, FOXC1, FOXO1, FURIN, FYRD1, FZD6, G3BP2, GABRB1, GANAB, GCC1, GLP2R, GNAI3, GNAT1, GNG12, GNS, GOLGA8B, GPCPD1, GPHRB, GPRC5A, GRN, GSG1, GUCD1, HAPSTR1, HCFC2, HDDC2, HIC2, HIF1A, HMGA2, HNRNPA2B1, HPRT1, IDH3A, IER3IP1, IGSF3, IL6, INSIG1, ITGA2, JAK1, JOSD1, KDELR1, KIF23, KLF4, L2HGDH, LASP1, LATS2, LBR, LCOR, LIN28A, LIN7C, LRIF1, LUC7L, MAP3K7, MCM7, MDM4, METRNL, MIS18BP1, MPDU1, MPLKIP, MRPL12, MRPL2, MRPL51, MT1E, MTFR1L, MTMR3, MYB, MYBPC1, N4BP1, NACC1, NACC2, NF1, NFIA, NINJ1, NNT, NOTCH2, NPY4R, NRBP1, NUCKS1, NUMB, NUP50, NUS1, ODF2L, OGT, OPRM1, ORC4, OTUD7B, PAFAH1B2, PAG1, PAWR, PCSK5, PDZD8, PEA15, PER1, PHGDH, PHKA1, PIK3R1, PLAG1, PLEKHA1, PLEKHF2, PNISR, POLD3, POLDIP2, PPIG, PPIL1, PPP1R16B, PPP2CA, PPP2R5C, PPP6C, PPP6R3, PRKCE, PRR14L, PSMB6, PTEN, PTGR3, PURA, PURB, RAB10, RAB1B, RACGAP1, RAD21, RAD51, RAMAC, RBBP6, RCC1, REL, RIMS3, RNF168, RPAIN, RPL27, RPS24, RPS6KB1, RPSA, RPSA2, RRAGC, RS1, RSL1D1, RUNX1T1, RUSF1, SALL1, SALL4, SAT1, SEMA6A, SERPINB5, SETD1B, SH3GL2, SIAH1, SLAIN2, SLC28A1, SLC2A3, SLC30A7, SLCO3A1, SLX9, SMARCA5, SMARCE1, SNCG, SNTB2, SNX8, SOWAHC, SREK1, SRSF1, SSU72, STK38, STX6, SUN2, SYNRG, TAF13, TARBP2, TBPL1, TCF19, TGFBR3, TJP1, TK1, TM4SF1, TM7SF3, TM9SF1, TMEM170A, TMEM87A, TNRC6B, TRIM35, TRIQK, TSC22D2, TSLIG3A, TTLL5, TUBA1B, TUBB, TULP4, TWF1, UBE2B, UBE2Q1, UBR3, USP42, VCAN, VEGFA, VPS4A, WDR6, XPC, YAF2, YIPF6, YRDC, YTHDC1, YWHAH, ZBTB10, ZBTB38, ZCCHC14, ZDHHC16, ZDHHC4, ZNF100, ZNF273, ZNF284, ZNF449, ZNF585B, ZNF606, ZNF623, ZNF680

Column: 13062_2024_520_MOESM1_ESM.xlsx-Supplementary_Table_7-Unnamed_2
Genes (409): AAK1, ABCB5, ABHD2, ABL2, ACOX1, ACVR2B, ADAM23, ADAM7, ADCYAP1, ADGRL3, AGFG1, AGO1, AGO4, AHCYL2, AK2, AKIRIN2, AMMECR1, AMOT, AMPH, ANK1, ANK3, ANKFY1, ANKIB1, ANO3, AP1S2, APBA1, AREL1, ARF6, ARHGAP19, ARHGAP5, ARIH1, ARIH2, ARL11, ARL8A, ARMC1, ARMC8, ASH1L, ATF7, ATP13A3, ATP1B2, ATXN7L1, AXIN2, BACH2, BCAT2, BCL11A, BCLAF3, BMX, BST1, BTG2, BTLA, BTRC, C2CD5, C5orf47, CAB39, CACNA2D1, CAPZA2, CC2D1B, CCDC50, CCDC6, CCNYL1, CDC25A, CDK17, CDK6, CEACAM7, CELSR2, CEP85L, CHD1, CHD2, CHIC1, CLIC6, CLIP1, CLOCK, CNNM2, CNTNAP1, COBLL1, CORO2B, COX15, CPEB3, CRYBG1, CRYBG2, CSNK1G2, CSNK1G3, CTNND1, CUL4A, DCBLD2, DCLK1, DCN, DCP1A, DCTN5, DCUN1D3, DENND1B, DHX33, DICER1, DLEU7, DLG5, DLL1, DNAJB4, DSC3, DYNC1LI2, DYNLT3, DYRK2, EDA, EDEM3, EDIL3, EIF4B, EIF5, ELK4, EPHA7, ESR1, ESS2, ETF1, EVA1A, EXOC3L2, FAF2, FAM110C, FAM133B, FAM217B, FAM81A, FAT3, FAT4, FBXW7, FERMT2, FEZF1, FGF2, FGF7, FGFRL1, FLOT2, FOXJ2, FOXP1, G3BP2, GABRG2, GALNT7, GATAD2B, GCC2, GFOD1, GFRA4, GGA3, GIT2, GLIS3, GNPNAT1, GNS, GPAT4, GPATCH8, GPC6, GPCPD1, GPR12, GPR6, GREM2, GSKIP, HACD2, HDGFL3, HERC2, HIC2, HMGA2, HSDL1, HTATIP2, HTR4, HTT, IARS1, IGSF3, IHH, IL10RB, IL16, INO80D, IRF2BP2, ITPR1, JAKMIP2, KANSL1L, KATNBL1, KCNIP1, KCNMB4, KCNN4, KDM7A, KIAA0930, KIF18B, KIF1B, KIF21A, KIF23, KIF2B, KIF5A, KIF5C, KLF4, LATS2, LCOR, LGR5, LRP2, LRRN3, MAP2K5, MAP3K21, MAPK8, MARCHF3, MBNL1, MED26, MEF2D, MFN2, MICAL2, MIF4GD, MLLT10, MTCL2, MTFR1L, MTMR3, MTMR4, MYBL1, MYCN, MYH9, N4BP1, NAA16, NAA20, NDEL1, NEDD9, NEIL1, NF1, NFAT5, NFIA, NKTR, NOS1, NOVA1, NPAS2, NPAS3, NR2C2, NR4A3, NRBP1, NRP2, NSG1, NUDCD2, NUP50, OAS3, OGT, OSBPL6, OTUD4, PABPC1L, PAFAH1B2, PAG1, PAWR, PCGF2, PDCD10, PDE3B, PDE8B, PDIK1L, PDLIM1, PDS5A, PDZD8, PGRMC2, PHACTR2, PHF20, PHYHIPL, PITPNA, PLAGL1, PLCB1, PLEKHA1, PLEKHF2, PNPLA2, POLDIP2, PPIP5K2, PPM1E, PPP2R3C, PPP3R1, PPP4R3B, PPP6C, PPP6R2, PRKAB2, PRKAG3, PRKCE, PRKG1, PRP4K, PRPS2, PRR14L, PRRT2, PSMD3, PTCHD3, PTH, PTPN4, PTPRM, PURB, RAB10, RAB11FIP2, RAB1B, RAB30, RAB3GAP1, RAB40AL, RAB9B, RAI14, RAMAC, RBM24, RC3H1, RET, RFX3, RGPD4, RGPD5, RGPD6, RGPD8, RIBC1, RIMS3, RNASEL, RNF125, RNF38, ROCK2, ROR1, RORA, RPS6KA6, RPUSD1, RRAGC, RSPO3, RUNX1T1, SALL1, SALL4, SATB2, SBNO1, SCAF11, SCN1A, SCN2A, SCN8A, SEC24B, SEMA6D, SERPINB5, SH2D4B, SH3BP4, SIX4, SLAIN2, SLC20A2, SLC25A37, SLC26A7, SLC2A14, SLC35D1, SLC44A1, SLC45A4, SLITRK1, SMARCE1, SMS, SNCG, SNRK, SNTB2, SNX12, SNX3, SPATS2L, SPDYE3, SPG21, SREK1, SRGAP1, STOM, STRN, STXBP5, SUN2, SUSD6, SYDE2, SYNJ1, TAOK3, TARBP2, TARP, TBC1D12, TBKBP1, TCAF2, TDG, TECPR2, TGFBR3, THOC2, TMEM135, TMEM170A, TMEM248, TMEM25, TMEM260, TMEM35A, TMEM47, TMEM71, TNPO1, TNRC6B, TRAF3, TRAPPC11, TRIAP1, TRIM59, TRIM71, TSC1, TSHZ2, TSLIG3A, TSPAN5, TSPYL5, TWF1, UBE2R2, UBE4A, UBR3, UBR4, UNC80, UPF2, USF3, USP42, VAV3, VCAN, VCL, WASHC4, WDR20, WNK1, WNT3A, WWP1, YTHDC1, YWHAH, ZBTB10, ZBTB39, ZC3H7B, ZCCHC2, ZDHHC21, ZDHHC9, ZFPM2, ZFYVE16, ZHX1, ZNF449, ZNF592, ZNF662, ZNF85, ZNRF2

Column: 13062_2024_520_MOESM1_ESM.xlsx-Supplementary_Table_7-Unnamed_3
Genes (402): ABCF2, ACER3, ACTG1, ACTR2, ADAMTSL3, ADCY1, AFF4, AKT2, ALDH8A1, AMER2, AMTN, ANGPTL8, ANKMY2, ANKRD44, APLN, APPL1, AQP11, ARHGAP17, ARHGAP18, ARHGAP32, ARID4A, ARL4C, ARPIN, ASIC1, ASPH, ATG14, ATL2, ATP11A, ATXN1, ATXN1L, AVL9, B3GALT4, BAZ2A, BAZ2B, BCAP29, BCL2L13, BDNF, BHLHE40, BLMH, BOLA3, BRWD1, BTN1A1, C12orf76, C15orf40, C2orf42, C5orf24, CACNA1C, CACNA1E, CALU, CAMK2G, CAMK4, CAMKK1, CARM1, CARNMT1, CASP3, CCDC198, CCDC85C, CCNJ, CCNT1, CD80, CDC14A, CDC23, CDC37L1, CDC42EP3, CDK14, CDK8, CDKN1C, CEP350, CHD6, CHRM1, CHST11, CISD1, CNIH3, CNTN5, COL4A4, CPNE3, CRELD1, CYP3A7, DBNDD2, DCAF12L2, DDHD2, DEPDC4, DESI1, DGKK, DKK1, DLX6, DMBT1, DNAJA1, DNAJC3, DPH6, DPP10, DPP8, DRD1, DTNA, DUS1L, DUSP28, EBF1, ELP1, EN2, ENPP2, ENTPD1, ENTPD4, ENTPD7, ENTREP3, EPHA3, EPHB2, ERLIN1, ESPN, ETNK1, ETV6, FAM117B, FAM131B, FAM171A1, FAM20A, FAM219A, FBXL18, FBXL20, FCHSD1, FHIP2A, FMN1, FRMD4A, FRYL, FUCA2, FURIN, FZD6, GABRB1, GALNT13, GATAD2A, GATC, GCC1, GDPD1, GLRA2, GMFB, GOSR2, GRAMD2A, GREM1, GRID2, GRIK3, GRIN2A, GSTCD, GTPBP10, HAPSTR1, HAUS5, HCLS1, HELZ, HERC4, HMGA1, HOXC10, HOXD10, HS6ST3, HSD17B12, HSD17B13, HSPH1, HYKK, IFIT1B, IFNAR1, IGSF23, ITGA2, IZUMO2, JAK1, JPH2, KANK4, KAT7, KCND1, KIF3B, KLF13, KLF7, KPNA1, KPNA3, KRTAP10-4, LAPTM4A, LARP4B, LCN15, LIN28A, LONRF1, LRP1B, LRRC15, LRRC61, MAMLD1, MAP3K7, MBNL2, MBNL3, MBOAT1, MC2R, MCFD2, MCM7, MDM4, MIGA1, MINDY2, MLH3, MLIP, MMS19, MRPL19, MSI2, MTSS1, MYO10, NAA15, NAA30, NAA60, NACC2, NAV2, NECTIN1, NEXMIF, NFIB, NHLH1, NR1D2, NRIP1, NRN1, NSL1, NT5M, NTRK2, NUFIP2, ODF2, OLFM1, ORAI2, OSCP1, OSTM1, OTUD7B, PACSIN1, PAK3, PALM2AKAP2, PANK2, PAQR9, PATE2, PATJ, PCDH17, PDCD11, PDE4D, PDK3, PDK4, PDPR, PDS5B, PHF5A, PHKA1, PIGB, PIK3AP1, PIK3R1, PLD1, PLD2, PLEKHS1, PLGLB1, PLGLB2, POLA2, POLD3, PPIL4, PPME1, PPP2R5A, PPP2R5C, PRDM11, PRKD3, PSEN1, PSME3IP1, PSMF1, QKI, RAB40B, RALBP1, RAN, RAP2C, RAPGEF1, RASSF5, RASSF8, RBAK, RCAN1, RDH11, REST, RFC5, RNF157, RNF32, RNGTT, RNMT, RPL34, RPS6KB1, RSBN1, RYBP, S1PR3, SACS, SAV1, SCAF8, SCAMP5, SCN3A, SDCBP, SDHAF4, SEC22C, SEMA5A, SEMA6A, SETD5, SGMS2, SH3BP5, SH3TC2, SIK2, SINHCAF, SIPA1L2, SKIC8, SLC15A4, SLC1A4, SLC23A1, SLC2A3, SLC35A3, SLC35G1, SLC71A2, SLC9A7, SLC9A8, SMARCA5, SMC5, SMIM10L1, SMPD1, SNX18, SOWAHC, SOX6, SPATA13, SPDL1, SPRED1, SPRY2, SPRY3, SRSF3, SSBP2, SSU72, ST3GAL2, ST6GAL1, ST8SIA3, STAG1, STAMBPL1, STAT6, STRIP1, SUZ12, SV2C, SVEP1, SYNDIG1, SYT10, TAF5, TAGLN3, TAL1, TBC1D19, TBCEL, TBPL1, TGIF2, TGM3, THBS2, THSD7A, THUMPD1, THY1, TIMCC, TIPE1, TJP1, TK2, TLE4, TLK1, TM7SF3, TMEM132B, TMEM200B, TMEM221, TMEM33, TMEM87B, TNFSF10, TNS3, TPD52, TRABD2B, TRAPPC1, TRIM10, TTC17, TTLL11, TTLL7, UBE2A, UBE2J1, UBE2Q1, UBL3, UBQLNL, UGGT1, UHMK1, UMOD, UNC119B, UNC5A, USP24, USP49, VAMP1, VAMP8, VCF1, VEGFA, VPS4A, VSX1, WNK3, WNT16, WNT7A, XPO1, YAF2, YRDC, ZBED2, ZC3H12C, ZIC5, ZMYM2, ZNF217, ZNF223, ZNF41, ZNF461, ZNF506, ZNF711, ZNF736, ZNF880, ZNF90, ZNRF3, ZSCAN22, ZSCAN31
